Paper: PMC5726913
Gene lists read by software from the paper's tables and supplementary files (Rummagene). Names were converted to human gene symbols, whatever the organism studied; row order is not kept.

Column: v1.xml-Table_2-Genenames
Genes (9): ACY1, CBR1, DSC3, ESD, FABP4, GCLC, GOT1, PEBP1, SBSN

Column: v1.xml-Table_3-Gene_names
Genes (16): AK1, ALAD, ALDH1A1, APEH, BLVRB, BPGM, CA1, CA2, CAND1, CAT, GCLC, PEBP1, PRDX1, PRDX2, SELENBP1, SOD1
